Paper: PMC3766131 (part 3 of 3)
Gene lists read by software from the paper's tables and supplementary files (Rummagene). Names were converted to human gene symbols, whatever the organism studied; row order is not kept.

Column: 1471-2164-14-581-S5.xlsx-clusters_list-Unnamed_12
Genes (12): NAV1 TSPAN14 PTCHD1 GART CMBL ARHGEF39 PAQR7 PSMC3IP EYA1 RELL1 SLC37A3 ENTPD7

Column: 1471-2164-14-581-S5.xlsx-clusters_list-Unnamed_15
Genes (6): RPL26L1 GATB SYNJ1 VPS36 TOLLIP TRAF5

Column: 1471-2164-14-581-S5.xlsx-clusters_list-Unnamed_18
Genes (5): PLSCR1 RNF213 BBS7 LAP3 FSAF1

Column: 1471-2164-14-581-S5.xlsx-clusters_list-Unnamed_24
Genes (14): NFKBIZ PRDM1 IFT74 TCP1 TOR1AIP1 VAV2 LRRC8C ABI2 INPP5A ZNRF1 SLC35B4 IL1B ELOVL1 CDKN1A

Column: 1471-2164-14-581-S5.xlsx-IDO1_and_NOS2A_correlation-All_neighbour_nodes_of_IDO1_and_NOS2A_were_selected_142_and_143_genes_respectively
Genes (142): CAPN2 RFTN1 INTS7 MRPL28 PDE8A RAB3GAP2 CHST12 ARHGEF10L NCAPH YEATS2 RNF144B ANTXR2 NUP205 CSRP2 RBCK1 ENDOD1 HPRT1 MMP12 ADI1 MTHFD1 TMEM140 PAICS AHSA1 SLC43A2 PRXL2C OAS2 ZMIZ1 ATP13A2 MASTL TDRD7 CHSY1 MCOLN2 SLC39A8 IRF4 PANX1 EMP1 KCNK13 GALNT2 PRKCH MTCH1 RASGRP3 SLC35H1 EIF2AK3 EZH2 AURKB EDEM1 RFC1 DUSP5 SLC30A1 COMT GPR132 SBK1 STXBP5 SLC43A3 DHX32 TUBB6 TNFAIP6 RND3 OXR1 BPGM SLC25A13 OASL ZCCHC8 CASP3 MRPS31 SLC66A2 ADAM8 PML MAP3K5 LONRF3 EPSTI1 RGS2 PLEKHO1 BCL2L13 SLC39A6 TNFSF10 SESN1 NCK2 SLC41A2 PRPS2 IL7R SPDL1 NUB1 SLC25A24 RGS1 RTN4 PLEKHG3 SLC25A28 NUMB RTP4 G0S2 CXCR4 H1-2 PIAS3 GLUL LRP12 ADSS1 PRKAG2 CLEC4D SLC25A30 P2RY1 KCNN4 CDS2 RAB11FIP5 UNC119 FAM76B RIGI DYRK3 GNE GREM1 KIF23 INTS6L P2RY6 FBXO5 H2AZ2 TFRC RASA3 ARHGAP25 FIGNL1 RASSF5 CTDSP2 CHEK2 PPA1 NANOS1 COASY RRM2 GMPR MVB12B SAMD8 DEK CTNNBL1 CGNL1 DHX58 EHBP1 HELB CD80 CERS5 SGPP1 BCAR3 TBC1D9 PRKD3 NBN

Column: 1471-2164-14-581-S5.xlsx-IDO1_and_NOS2A_correlation-Unnamed_5
Genes (143): GPR18 PARL CA2 RAB20 LIX1 LSM10 CNN3 PRDM4 RCL1 IFNAR1 STK40 FOXP4 MTDH HTRA4 SOWAHC MXD1 NOX1 DYRK2 AP3M2 SDC4 CHST7 CERS6 SERPINE1 DUS2 TPP2 SNN IRAK3 FLNB NDE1 LANCL2 UPP1 DCP2 BST1 RRS1 GPR85 LTV1 CISH ARG2 HENMT1 PLXDC2 PLEK ADHFE1 PTGES NARS1 ADH5 SLAMF8 MMP14 LNPK PHF23 HERPUD1 CREB3L2 LACC1 LY96 SERPINB2 MKNK1 SLC25A22 CYBB FGD3 ITPA TAPBPL TMEM176B EEF1E1 GADD45B RAB11FIP1 RAB32 LACTB2 MYCL HCK CSF3 TASL AGPAT2 CYRIA LCN2 JAML HMGN3 JUNB PIAS4 EEIG2 CLEC4E TLR6 IL4I1 LRP10 DCAKD MARCO PDCD6IP ASB8 PLA2G7 OAF INSL6 TRAK2 PPP1R7 F10 ACP2 MAPKAPK3 MAEA RALGDS JARID2 DUSP2 CCDC112 ST7 ZYX SLC31A1 MLKL ITGAL NCKAP5L SH2B2 FLRT3 CD86 ARHGAP4 SLC49A3 TBCE FGL2 MRPL52 FCHSD2 TLE3 SLC7A2 TMEM178A SPG21 ID3 ARHGEF3 KLHDC3 ADORA2B TAX1BP1 SYK PSMC5 STARD7 GAS7 NFKBIA VCL MMP13 BCAT2 BLCAP CP EIF2B3 RNF135 ZNF593 CCT6A C3 KPNA3 PLPP1 CEBPB C1orf162 GSR

Column: 1471-2164-14-581-S5.xlsx-IDO1_and_NOS2A_correlation-Unnamed_9
Genes (37): MYCL TAX1BP1 SLC25A22 DCP2 SLAMF8 SBK1 INTS6L RALGDS FLNB TMEM140 SLC31A1 LRP12 RBCK1 PTGES NCKAP5L RAB11FIP1 SOWAHC EZH2 SESN1 RNF135 HCK SLC25A24 IL7R LCN2 C1orf162 CTNNBL1 EIF2AK3 IRAK3 MTCH1 MASTL ST7 BLCAP UPP1 RND3 P2RY6 CHSY1 COASY

Column: 1471-2164-14-581-S5.xlsx-IDO1_and_NOS2A_correlation-Unnamed_11
Genes (36): RASA3 STK40 TRAK2 SLC25A28 JUNB NUB1 CLEC4D ARG2 PANX1 GPR18 LRP10 GALNT2 PLEKHG3 CD86 SLC39A8 MRPL52 CHST7 ZCCHC8 PRKAG2 GMPR SLC43A2 ADORA2B ANTXR2 AP3M2 FGL2 SNN C3 CYBB RAB20 CDS2 NANOS1 STARD7 MTDH LACC1 CEBPB NBN

Column: 1471-2164-14-581-S1.xlsx-ALL_CLUSTERS_figure_3-Unnamed_1
Caption: two clusters contain genes encoding proteins linked to intracellular signalling, kinase and phosphatase (PKC, PIK3IP**1**)  Additional file 1Full list of clusters of pig macrophage gene expression using Biolayout. We analysed the 140 pigs micro-arrays (BMDM, MDM and AM - at 2 timepoint 0 h and 7 h using a Pearson correlation (R=0.91). The graph was composed of 5203 nodes and 29799 edges. In order to more easily differentiate the data from background noise, probesets with expression <50 in all samples have been removed from the analysis. List of all 505 clusters, using a MCL algorithm (MCL = 2.2), with the probeset number, the gene name, the gene description and the cluster number  Click here for file
Genes (1496): CENPL TMBIM4 MUC19 CDK6 NIT2 H3C13 PLD3 MOB3C ORC2 SAMD4A BAZ1A TBC1D30 SLC31A1 POLE2 ASH1L RNF24 UBE2Q2 SDHB CENPP PLXNC1 PIK3CG ZNFX1 AP1B1 ITIH5 CAMK2D HPS4 DUOX2 SCARB2 NHLRC2 SGSH FAM81A BLTP3A MT-ND2 TDRD7 GNA12 ZMIZ1 TRAF7 C3AR1 MBNL3 E2F7 SECISBP2 CHD2 PECAM1 MKI67 RNF115 TET2 CCNE2 TGFA CIART NCF4 CLK1 HHEX NFKBIZ OPHN1 SP110 GCNT1 CCN2 WDHD1 RFC5 HEY2 CHST14 PDLIM1 NSD3 CXCL2 PSMD11 IL1B SUPT6H CD3E FAIM RBKS CCND2 IFIH1 MARCKS STAT2 RHBDD1 BCAT2 PCGF5 RAD23B IDO1 IKBKB BST1 KRTAP2-4 H2BC9 TAGLN2 IPPK MYO5A PLK4 RABL3 CTPS1 GNAS PSMB9 HTT NOS2 TP53 ARHGAP31 MCM2 KARS1 RBMS2 HECTD1 DHFR MR1 TP53INP1 GRK5 ABCC9 ZNF367 CEP152 RBFA PLEKHM1 NR4A2 DUOX1 SLC46A1 SLC7A8 PTTG1 RPA1 DUOXA2 ELMO2 RCOR1 PPP2R2A TCTN1 COL3A1 HELLS DCP1B H2AC8 EPSTI1 HECTD4 RNASEL DEXI MAD2L2 ADIPOQ SVIL FBXO5 RILPL2 IFI27 PNO1 ADAM17 VMA21 PLEKHF1 NGLY1 MAGEF1 TOR3A FKBP10 ATP2B4 SLC25A40 DOCK5 ETFRF1 SPDL1 PRKCE TICRR GET4 IFI30 ZFHX3 CDC20 ZC3H11A AP3S2 KIF15 ELMO1 H4C5 H1-3 HRH1 SHCBP1 HIPK2 JAK2 OR13G1 USP15 NFIL3 PRKCQ PELP1 TNFAIP3 RPS6KA3 ANKMY2 FBXO32 FIRRM BIRC2 IKZF2 PA2G4 ANKRD22 DUSP16 ZFP69 SLC44A1 CMTR1 TGFBR1 SLC35F2 RANBP1 GPR18 SLC22A17 TMEM141 MYO1D TAB3 GDF15 MKNK1 CEP41 ADAR CEP44 NFKBIA SNAPC1 AIFM1 PDCD1LG2 CD48 CD84 SOD1 CNP DGKH NFKB1 SLC2A3 DESI2 MRPS14 PTMS GSR KDM5B TOPBP1 BDH1 RPS24 JCHAIN ARRB1 FNBP1 FOS CRLF3 RFTN2 RPL21 TNFSF15 PCBD1 NDRG3 IRF4 CCDC39 DNAJB4 SLC35G1 RPF2 FANCI USP18 KCNN4 MYBL2 WDR76 AP1S3 TMTC1 CD300LF NCAPG CLDN4 ALDH1L2 KCTD1 DHX58 DAXX ZDHHC9 HAUS4 RANBP10 RAPH1 MYCBP ZDHHC21 DECR1 SGO1 CTSZ LRRC28 SUCO PLP2 MORC4 CYP7A1 ZCCHC14 TAF1A MAP3K5 SPC25 BACE2 ELF1 ATP11A PUM3 SOCS1 MTFR2 P2RY13 GPM6B POFUT4 KRT19 FURIN PSMB8 TIPARP DNAJC9 MAP3K2 CLN8 BRD10 GTF2I RAD51C VEGFC CHMP7 FBXL3 HVCN1 A2M DDX28 PLK3 ADAMTS1 ADORA2A NDC80 STARD13 LONRF3 CSF3R RFX5 ZFAND2A SKP2 KIF24 AMN1 TANK RSAD2 RRM1 HACD2 TNF PHF11 MASTL COG5 ATP8A1 KLF4 ADRA2A ETV7 HIC2 DNA2 CDC45 RAD54B NAE1 ABCC5 GBP2 CSF2 SLC8B1 AGO3 TRAFD1 NICN1 ABL2 MELK WASHC4 KDM7A AHCTF1 CCDC88A ATP2B1 ZNF23 ATP11C PSAP VKORC1L1 RASGRP1 SCPEP1 MTMR7 HACD4 CAPN3 SLC38A9 TMEM140 DNM3 PKM SGMS2 EEF1B2 TRIM37 TAF1 NHSL1 DMTF1 ERRFI1 SLC38A1 PLS3 TTLL1 STRADB KIFC1 MTA1 ICMT TRAM2 SLC2A6 ALOX5 LYAR SLC11A1 FOXN3 PRIMPOL TCF19 CD79A MARCKSL1 FBXL2 SAMHD1 SLC48A1 MPDZ PSMA3 CD36 MTSS1 RPL35A P2RX7 PDE5A MUC12 MAP3K7 ARHGEF3 MGA SOCS3 STAT3 INTU SPART ABHD17C RNASEH2B CYP2C19 BRCA1 ABI2 NIPSNAP3B USP25 PDE12 ETS1 UPP1 MAPK8IP2 DENND4C NOC3L PHF1 PLEKHA4 DDA1 OLA1 ANTXR2 CDK1 H4C12 SKA1 NUDT5 RASSF4 ITGA2 ELOVL4 IRAK2 UBE2C CCR5 TJP1 IL23R GGTA1 AFTPH UBA7 MT-ND1 CCL4 PREP TENT5A MAOA TNFAIP6 LPL LGALS1 GIMAP8 GPR174 ARFRP1 MED25 COL1A1 ADCK1 IFNA14 EIF2AK2 TMOD3 BLTP1 UBL4A SLC35A3 CALM3 KIF11 RP2 ZNF609 CCNG2 HIRA KPNA3 CDC25B CXCL8 SYK MSN AIFM2 FCAR OPTN FZD6 NCOA4 SPEN SNTB1 ANKRD1 IFIT1 NMRAL1 C1GALT1 PRPS2 PIK3C2B ITSN2 ANLN ARHGAP4 GRIA3 CXCL9 SSR4 CYSLTR1 TUT7 SAA1 ALDOC GSAP KIAA0586 TMEM120B SLC25A3 CCDC138 CDCA3 KIAA1671 TFPI2 SDS LRRC8C PSMF1 MMS22L NISCH ANPEP RNASE4 CD46 CIDEC LAMA3 CCNB1 PLTP LLPH KNTC1 EGFR PYGO1 NLRX1 MXD4 CHD4 PCNA SMC4 ABCA5 ZNF280B INPP4A ADGRL2 BMP1 CEP55 CBX5 PAX8 ADGRG6 TNC SETX TARP IL1RN C1QC DNASE1L1 NCAPH ACAA2 CNIH4 PLXNA1 DIMT1 HSD11B1 FLT3LG TANC2 ARRDC4 MTHFD1 ST3GAL4 SENP5 CALHM6 H2AC21 TTK AMELX HSPA13 STK17B MAX CCL24 EPHA4 PRIM1 CNOT4 SSH1 PARPBP INCENP NEK9 GAS2L3 H1-1 NEMP2 TNS3 INTS8 PLCL1 NFKBIE RASA2 ADCY7 NCOA1 CTPS2 VRK1 CERS6 CENPK GRAMD2A TREM2 GPD2 TRPS1 H2BC3 OFD1 NUF2 TRAF3IP2 PLCB1 TMEM92 KMT2E MAPK8 WFDC2 CYFIP2 NDEL1 LUM SGCB GRPEL1 SFXN3 HASPIN SLC16A6 BTC SMAD2 ATP2A2 PFDN2 GLTP EPCAM CIT NRP1 TRIM25 RUBCN MLF1 SLC40A1 NOB1 IFI44 ARFGEF2 CDH11 COQ10B ADD1 RHEX SRI DCTN4 LOX CDADC1 ENPP1 ZNF473 MAP2K1 PTGR1 CLCN5 PARM1 HERPUD1 MIDEAS ITSN1 RHPN2 NOP58 CRYGN TBC1D20 CD47 HSPA4L ZBTB41 ECT2 SH2D1B LONRF1 CD274 CNOT6L PPP4R3A FLOT1 RLIG1 DOCK11 LMO4 RNF213 TNFSF13B HPS1 GNB5 ATF3 KIF18B EFNB1 LAMP2 SUSD6 RNF169 ATG4A CENPT CD3G LPGAT1 KLF8 LIPA CALD1 PPBP HEATR1 TEK APP DLGAP5 SMAGP KIDINS220 HILPDA TPCN1 EXOSC9 ZNF827 ATP5IF1 SPTBN1 SNN MCOLN2 TNFRSF17 FGFR1OP2 TPM1 CSRNP1 NCEH1 PIP4K2A CPPED1 AHCY CYP4F3 CAV1 ATP13A3 BUB1B TPPP3 ZSCAN29 UBASH3B TRIB3 ENTPD7 LIF PNPT1 ASIC2 FCGR3B ARG2 RHBDD2 PRKAR2A TIMP2 MED13L PLEKHH1 ZC3H12D UCP2 OXCT1 SLAMF7 ARHGAP22 NDUFV3 RPGR FAM107A P2RY1 FBN1 PIGU ODF2 BAG6 LXN RPL34 CHST3 CDK2AP1 DCN IDH2 MAGED1 CENPV N4BP1 PBX2 PALM2AKAP2 C2 TBXAS1 TLR2 EMCN ASPA ZNF648 MORC3 NRP2 LNPEP TAX1BP1 TXNRD1 ITGB8 FHL1 LIMA1 SLIT2 SLC38A6 PHEX GUSB ZNF37A BLM MYOF KDM5A TTF2 THBD UQCRB TLR8 H2AC6 MSR1 ABCB1 MPHOSPH8 SAMD12 FBXL20 CSF1 PRDM1 STX17 NEK2 IFI16 DSCC1 SLC6A8 MCTP2 TLE4 DSG2 KIF2C PPARG ABHD12 SLC39A14 LSM3 DOCK8 TRIP11 CEBPB PLAGL2 BIRC3 IL27 CEMIP2 IL6R PPIF CAB39 RMI1 CLU AGPS ZHX1 PPIE GK H2BC18 PID1 EMB ASF1B HCAR2 AURKB PLXNA2 ATAD1 HSD17B8 PAG1 NCAPD2 SLC8A1 COL6A1 SUCLG1 VCL TM4SF1 CDK15 SLC25A38 TRIP13 VCPIP1 SPAG1 DENND2D C2CD3 CFL2 IFIT3 BMX H2AC14 GOSR2 CDC14A AMPD2 DDHD1 RTN3 GPCPD1 ITK DMXL2 SLC41A2 STN1 MNDA STIL FBXO48 CDCA5 CHIC2 CDH1 CEP70 CSF2RB MCRIP2 XRN1 DDX60 MAPDA AP2A1 UQCRFS1 ACADVL PGM2 PNKD GLG1 PRRG1 PLEKHA8 ACOD1 TAP2 GPX4 SACK1D CRY1 IRF2 GEN1 BRI3BP RFC4 SLC49A3 PSMC1 LCOR GALNT7 CD28 TRIM56 FAF1 SNX10 MAPK6 GPR19 CCNB2 MEF2D IMPDH2 HJURP SERPINE2 BBX RFK UBE2L6 UAP1 DCK CENPA CEP104 LGALS9 LMAN2L PRMT5 CHST15 LPP PPA1 INPP5D CPEB4 CMPK2 TMEM236 CXCL16 TOP2A LDLR FAR1 AKAP7 BST2 CORO7 HPSE CDKN3 NUSAP1 MT-ND3 TMCC3 DEK AGO4 ATP2A3 FMNL3 VPS37A TENT5C ARHGAP11A ZNF462 ALG11 HERC6 ESCO2 AKAP13 CLN6 LY75 TIMM8B FN1 GPI TMEM139 SMCHD1 SIGLEC1 DIP2C CXCL10 DEF6 COL12A1 ACE ACP2 SCIMP DUS2 RDX TRIM21 PABIR2 MS4A8 PLAU HMMR CD109 PNP SPG21 DAB2 DEPDC1 GPR82 ADNP OR4K5 SEMA4A CTSK ATP10D TSPAN6 DCUN1D3 SLC16A10 SESN1 DHRS1 SLIRP LMO7 NAA25 SLC71A2 IL4I1 TNIP3 STARD9 SLC16A7 DDIAS SQLE NUCKS1 ARL6IP1 RPL32 NAV3 LY86 INPP1 COL5A2 RACGAP1 HNMT OR5F1 NCAM1 TRIM14 ST3GAL2 IRAK3 PLEKHA2 PTGS2 CKAP2 AFDN NCAPD3 RNPC3 ZC3H12A SFTPA1 PRKCB TMEM106C USP7 IFNB1 DNAJC10 MCM7 RNH1 SLC25A35 CA13 TDRD3 SKAP1 HIP1 ZNF618 POR SSH2 CXCL11 TMC7 PTPN13 MXD1 PLK1 SERPINE1 GBP6 FICD SLC2A13 CD72 PTPN18 RAD51AP1 ASPM DESI1 CHAF1B HSFY1 PPTC7 HMCES RNF103 KDM5C CREBRF RICTOR ADAM28 FLT1 FOXM1 TMPO TCF7L2 RIGI ZBTB5 SLC2A12 FYN LAMC1 STARD3 SLC27A4 DYRK1A ADCY5 CCDC126 LRTM2 NIBAN1 PIM2 TRIM9 PEX11A EMP3 ATP5MC2 PLAUR RUNX1 LAMB1 CDK12 TBC1D2B FKBP15 C9 EXOC4 FYTTD1 SP140 ERI1 GSKIP EIF5A CBL JAK1 NRM HADH STING1 ATP6V0D2 FCN2 ERO1A TRERF1 LRP1 FAM177A1 KIT PGAP4 DCUN1D1 ROPN1L SLC7A11 FRYL PRKCH SPAG5 HIP1R ANO6 PSMC6 TBC1D2 RAB21 PARN KIF22 EXO1 RIPPLY3 SERPINB2 ADD3 DPP7 ZC3H12C MRC1 AHCYL2 ABCG2 LAP3 NUB1 TUBA1A ORC1 GAB1 IFNA2 IL15 SNTB2 TLR4 NFAT5 ENO1 PIK3CD TFEC ABHD11 RCSD1 PIK3R1 CYP4F2 PIK3AP1 IAH1 IGF1R IFIT2 MOB1B CDC6 OTULINL TRANK1 ELOVL2 UNG TERF2IP EXOSC7 IL1A CENPF SLC2A5 ZBP1 IL1RAP ZFP36L2 SLC11A2 STX11 PML MT-ND4 S100A8 ARPC4 CILK1 CDA ARGLU1 COP1 UBE2H PRC1 CCNB3 FKBP5 OAS2 NR3C1 ADAMTS6 S100A9 PGK1 NIBAN2 ARHGAP17 GAN ITGBL1 UTRN TNFSF10 SCLT1 PCYOX1 RFTN1 SPAST BIN2 FZD4 PNPLA8 CENPO ATP1B1 IL7R RPS10 XRCC2 TMSB4X MX1 AP2S1 BCL2L11 STAT5A PDK3 CKAP2L STAT1 CPSF3 CIP2A OAT DNAJC25 MBTPS2 ERG28 IFI6 TGFBR2 BIRC5 ANXA11 ITPR1 KIF20B ETV3 BRCA2 PSEN2 TNIK UBR4 ATAD5 CDCA8 COMT CCRL2 RC3H2 TMEM156 MITF GLIS3 RNF125 FAM185A PHKA2 ARG1 RB1CC1 PARP9 COG3 IRS1 CDKN2C NBN PHLDA1 TSPAN13 PIGN RTTN PSMD7 PPP1R16B UBE2D1 BCL2 CCL3L1 NOL4L RFC3 GYPC ACSL1 MCM3 BMP4 SLC37A4 COL1A2 NCKAP1 ANAPC1 NLRC5 STAB1 BUB1 COX7C PSMD1 SHTN1 WDR6 AGO2 LYST BNIP3 ITM2B NCK2 ANKFY1 OASL GNAT3 CDCA2 POLE SASH1 MYO9A CYSLTR2 DIAPH3 VDAC3 PIP5K1A PLA2G7 CD86 RAP2A NUP188 PLAC8 EHF BTK SLC50A1 ACOX1 TIMD4 PARP11 PDE4B PRRT2 CENPM ZDHHC18 CD53 PRKDC HAAO ACSF2 ESPL1 CD3D SLC29A1 MYEF2 IGSF3 TMEM131L TBC1D22B VMA22 SLC9A6 LIPG EVL CHN2 FOXP1 PARP12 VEGFA CEP128 PFKFB3 PPP1R15A LAS1L IDS FAS ZNF697 CADM1 TMEM192 MTBP PLEK RGCC DOC2A NR4A3 TMEM243 ENTPD6 DNAJB9 QDPR TASL TMEM154 TPX2 LRP1B PARP14 ARID3B GREB1L C2CD2L KLF7 POLA1 ABLIM1 NXPE3 SLC38A12 TIA1 F5 CASP10 NEIL3 TMEM97 IL2RA IGF1 SMOX H2AC12 IFI35 MAD2L1 TXNDC9 LPCAT2 SERPINB8 C1R ANKRD44 EPAS1 CAPZB CD40 BAG3 ARHGEF11 SFMBT2 NFIA TRAF1 PHYH S100A12 ITGAV DUSP5 GNAI2 RABGAP1L FOCAD LDB1 SCARB1 RALGDS RHOH NUPR1 SGO2 TLK2 TBC1D8 CXCR4 SLC35B4 TRAPPC13 TBK1 CAMK2G HERC2 BACH1 ISG15 VWA5A SLC15A2 UGP2 DNAI7 AOAH PMP2 MYO10 LAMC2 POLD1 NCAPG2 OIP5 DTL CENPE NCS1 SOD2 MCM5 SLC26A11 GALK2 PICALM CD38 SNU13 KNL1 NPL CYBRD1 PEAK1 HK1 HTRA1 XAF1 FOSB MX2 IGF2R PIP4K2C RBM39 MPP1 TRIM38 USP32 SEMA6A SULF2 VLDLR SPARC ORMDL1 TIGAR AGTPBP1 ESYT1 COL6A2 STX3 CXCR2 ZWILCH IFIT5 MCM4 H2BC12 RAB11FIP1 NAV1 CDS2 CENPC TYW1 RPL19 ARL4A HIPK1 CNST PSMA6 MYBL1 CLSPN ENG ARFGEF1 UNC45B GBE1 DLG5 SMC2 NFATC1 TRIM63 LGALS3BP SLC1A3 TRAK2 CEP78 NUAK1 IER3 DTX3L GINS1 TET1 CFLAR FITM2 ACTA2 UTP18 ANKRD46 EPHX3 COL6A3 TMEM273 AIDA SARM1 PYROXD2 CCT6A TAMM41 WDR7 PIK3IP1 KDM6B COPG2 ITPRID2 GBP1 PPM1H PIK3C3 SPHK2 ABHD16A BHLHE41 TUBD1 PHF19 IGFBP4 CDC42BPA H2BC15 RELCH LIPM ABCC1 LARP1 TUBB PTPN12 HIF1A EPB41L2 DUSP1 PLXNB1 GTF2E1 ZFP36L1 IQSEC1 KCMF1 CCL5 TUBE1 RXFP1 COXFA4L3 USF1 NFKB2 ARFGAP3 PBK VPREB3 ITGB6 BID ITGA6 KIF23 SNX25 RTP4 ARHGAP15 SLC18A1 MID1IP1 PHF20L1 FLNB CENPI GNAZ TLR3 AURKA FANCM B3GNT5 CPE NIPAL1 SLC25A28 LAPTM4B EAF2 TAP1 EDARADD EDNRB TMA16
